Paper: PMC11308528
Gene lists read by software from the paper's tables and supplementary files (Rummagene). Names were converted to human gene symbols, whatever the organism studied; row order is not kept.

Column: 12967_2024_5577_MOESM7_ESM.pdf-2-Unnamed_5
Genes (7): AKAP19 BSG CNBP DNAJC21 GADD45B PIM1 RGS19

Column: 12967_2024_5577_MOESM7_ESM.pdf-2-Unnamed_8
Genes (6): APLP2 CD74 GPSM3 MAPK14 PLBD1 PRELID1

Column: 12967_2024_5577_MOESM7_ESM.pdf-2-Unnamed_84
Genes (5): CYP1B1 DSC2 HP LILRA2 LTB

Column: 12967_2024_5577_MOESM7_ESM.pdf-2-Unnamed_89
Genes (11): DNAJC15 DOK2 HDAC10 IGF2BP3 LCN2 LGALS2 LTF MAFB PLA2G6 RETN TBC1D12
